Paper: PMC12852787
Gene lists read by software from the paper's tables and supplementary files (Rummagene). Names were converted to human gene symbols, whatever the organism studied; row order is not kept.

Column: 41416_2025_3242_MOESM1_ESM.docx-0-Protein
Genes (23): ACTG1, AKT1, ALDOA, APC, ATM, CALR, CDK12, CDKN1B, CTNNB1, ENO1, FOXA1, HNRNPF, HRAS, HSPD1, IDH1, KDM6A, KMT2D, PIK3CA, PRDX6, PTEN, SPOP, TP53, TPM3

Column: 41416_2025_3242_MOESM1_ESM.docx-2-Symbol
Genes (15): AKT1, APC, ATM, CDK12, CDKN1B, CTNNB1, FOXA1, HRAS, IDH1, KDM6A, KMT2D, PIK3CA, PTEN, SPOP, TP53
